Source: Rummagene, which extracts columns of genes from supplementary tables. Genes are given as human symbols even where the study used another organism, and not in the table's order.

Genes (8): C3, C5, C12orf57, C6, C7, C4A, C2, C9
Column: v1.xml-Table_1-Coil; v1.xml-Table_2-Coil

Genes (6): C12orf57, C7, C6, C9, C4A, C5
Column: v1.xml-Table_10-RX

Paper: PMC13796052
